Paper: PMC10836808
Gene lists read by software from the paper's tables and supplementary files (Rummagene). Names were converted to human gene symbols, whatever the organism studied; row order is not kept.

Column: jci-134-172256-s019.xlsx-FigS3E-gene
Genes (7): CD36 GP6 ITGA2B FLNA TIMP1 ITGB3 SELP

Column: jci-134-172256-s019.xlsx-FigS10A-Unnamed_0
Genes (7): IL15 IL7 IL1A CXCL10 CCL8 CXCL11 CCL4
